Source: Rummagene, which extracts columns of genes from supplementary tables. Genes are given as human symbols even where the study used another organism, and not in the table's order.

Genes (974): CTDSP1, IQGAP1, CXCL5, RPS6KB1, KIT, CD44, PLK4, SKP1, BRD4, AREG, NQO1, CCN5, PARD3, EPAS1, TRIM33, HOXD9, ABCC1, TRPM7, MIF, HOXB7, YBX1, CA2, CAV1, FZD4, NDRG1, IGFBP3, MCM6, KLK4, CCR2, JAG1, CA9, AXL, MMP1, POU5F1, RACK1, NR2F2, KLF6, LGALS3, GRHL2, NUMB, TLE1, FASN, AJUBA, CEMIP, BIRC7, ATL1, XBP1, VTCN1, S100A4, BAG3, KIF11, ANO1, MTA1, E2F1, DAPK1, IL10, KIF20B, HDAC5, EED, IFI27, EDN1, CXCL12, CCL21, TGFBR1, RHOC, H2AX, PPP2CA, PPIF, YWHAE, FOXO1, CCNA2, SUZ12, ANAPC4, HSF1, RECK, KAT2B, MCAM, PDGFRA, PTK6, KISS1, KLF17, CENPF, PRKAA1, MAP2K1, TEAD3, PLAU, FAT1, F2R, PRKCA, TLR4, PIK3CB, FSCN1, RBL1, FHIT, HAS2, WWOX, CCNG1, NRG1, RASAL2, CCNH, MNAT1, FOXQ1, ROCK2, PRMT5, WNT4, GPI, CCNB2, AKT2, PTCH1, PCNA, GATA4, TUSC3, PKMYT1, PARD6A, SOX4, MACC1, TNFSF15, WNT7B, UBE2T, NTRK2, TCF4, PGR, TUG1, CDH16, PIK3CA, ELF5, ENG, NRP2, JARID2, TBX5, DYRK2, VASH2, SQSTM1, TGM2, AXIN2, LRP5, CTHRC1, BECN1, CDH2, TBX1, TIMP2, CDKN1C, DDR2, RET, CTNNB1, BMF, SMC1A, WT1, RNF8, HIPK2, PTK2, SPINK1, SOS2, HSP90AB1, SMURF1, CDH1, CDK2, GAPDH, WEE1, SDC1, ZEB2, TBX2, SMAD2, TM4SF5, TTC3, ZBTB7A, NUS1, PDGFRB, EIF4A3, BMP2, IRS2, ITGB4, GOLPH3, SIRT1, WNT7A, ANAPC2, DEPDC1, TACSTD2, SPI1, MMP13, NLRP3, S100A11, SOD2, KLK3, CUL4B, COL1A1, VEGFA, COL4A1, PTEN, SMO, CDC27, DLX4, EPHB2, MSX2, KDM1A, GDF15, USF3, FOXK1, PTRH2, DKK1, IL6, JAK2, PSME3, CUX1, SOCS1, JUNB, SOD1, NSD2, MCM2, FBXW7, PROX1, PTPN13, UHRF1, SPRED2, RUNX3, FGFR2, KRT17, MECOM, RGCC, CDX2, DAPK2, RPA1, KAT5, MET, WNT1, MYC, PDCD4, CDH3, SCUBE3, BCL2L11, FOS, SETD2, SFRP2, SETDB1, PDGFD, ITGA3, ARID2, PTPN14, THBD, ALK, EDNRA, SLC25A6, SOX5, FZR1, IKBKB, XPC, ERCC5, LRP6, CUL3, NBN, ESRP2, CLU, FAM3C, CHEK2, CCND2, TP73, NFKBIA, HSP90AA1, GREM1, ZNF217, BTRC, QKI, HMGA2, ITGAV, MMP7, ANXA5, MMP14, S100A8, AXIN1, G6PD, UBA52, IGF2BP1, HNRNPA1, BUB1B, TCF7L2, LCN2, HOXA13, SMAD3, PLA2G4A, FOXP1, KRT14, CD24, MRTFA, BRCA2, TRIM24, VDR, ROR1, AGO2, RAB25, TSC1, MCL1, ABCB1, CREB1, CD274, HDGF, WDR5, SLC25A5, NOTCH2, CIP2A, SLC39A6, EZH2, ABL1, CHI3L1, SKI, PRKCB, HDAC6, IGF2, USP47, PTP4A3, LMNA, PIK3R1, CDK1, SPHK1, ESR1, VIM, TSC2, HOXA11, BAP1, PHF8, SIX1, EPHA4, BCL2, S100P, CTBP1, CEP162, NF1, FLNA, HES1, ANKRD11, SEPTIN9, VCP, TRIP13, TNS4, MMP2, CASP3, GLI2, NTS, ETS1, MAD2L2, RAF1, TJP1, RAC1, UBE2D3, MAP3K7, PSMC1, BRMS1, SNAI2, TIMP3, WWTR1, RBL2, AIFM1, SLC25A4, CSF2, RGS3, WNT2B, LOX, UPF1, ITGA5, STAT5B, NTRK3, SPAAR, GLI1, CDK5, LGALS1, SMARCAL1, CCNE2, ICAM1, TNFSF10, THBS1, XIAP, MTAP, ANG, HIF1A, OLR1, SERPINE1, TRIM28, DLK1, PPARGC1A, RHOA, NRAS, MCM3, SFN, AGER, KIFC1, IRS1, E2F3, CXCL8, MSX1, YWHAZ, CSNK2A1, METTL13, SREBF1, CDC6, HNF1B, TUBA1A, PSMD2, USP37, SPRY1, YAP1, H2BC21, DICER1, ROR2, NOS2, MECP2, PIM1, TBL1XR1, PAX5, WNT2, NFATC1, ROCK1, FGF2, HBEGF, MLH1, SFRP1, PSCA, CYP19A1, JUN, HOXA10, EGF, ID2, NFKB1, NFE2L2, CDH11, TEAD2, TMPRSS4, GSK3B, SOS1, GDF9, FMNL2, SMARCA4, HDAC3, PLAUR, SPG7, LRG1, GMNN, XPO1, NOTCH1, TFDP1, PFN2, NTRK1, SLC2A1, MCRIP1, CEACAM6, WNT3A, FGF8, INHBA, VDAC1, IL1B, GSN, STUB1, AURKA, NEDD9, NKX2-1, KDM6B, SEMA4C, TRIM21, FOXM1, TACC3, PLK1, SRC, NOTCH4, EIF4E, CDC7, FERMT2, TIMP1, ANAPC1, ID1, PTGS2, VHL, CEACAM1, CTSB, NEK2, TUBB3, CDK6, HIP1, DAB2, AKT3, RB1, RARB, IDH1, KMT2C, PDPK1, HGF, WNT5A, ARID1B, KRT7, MMP3, NDRG2, CCN2, IL6R, PIN1, RICTOR, EIF5A2, CDC20, HSPB1, CGB3, HIC1, CRK, CBS, TPX2, SPP1, PGK1, CDKN3, NOS3, CRKL, NPM1, DAB2IP, INSR, SMARCA2, SNAI1, ABCG2, HK2, CSF3, RXRA, OLFM4, ATRX, HRAS, KDM4B, DSP, ERCC1, SYK, ITGB1, BMPR1A, KRT19, FGFR1, MAPKAP1, PRRX1, PBX1, KLF4, SERPINB5, CDKN1B, ANPEP, PPP2CB, FLOT2, AHR, PLOD2, HMGB1, JUP, BSG, JAK1, MDM2, OSM, IGF1R, CDK4, HDAC2, EGR1, TERT, TMSB4X, OVOL2, L1CAM, HSPA5, PRMT1, LEF1, BAX, ESRRA, FOSL1, PSMC2, ERP29, STAT3, PML, PPP2R2A, TYMS, HEY1, FLOT1, DNMT3B, AQP5, UBC, PROM1, HMMR, GPC3, BTG2, NR1D2, CDH6, GPER1, IGF2BP3, GJA1, IFNG, MAPK14, SHC1, PTPN11, FLCN, CTBP2, CREBBP, ADAM17, PSMD5, FOXF2, GOLM1, ATM, KRAS, PSMB8, MAPK1, NOTCH3, LYN, SF3B1, ATF3, KLF8, SPARC, SPRY2, TBP, S100A9, TGFA, NT5E, HPSE, SRA1, HEY2, CUL7, CTTN, CCR7, H3C1, TP63, KRT20, MSH2, BMI1, ANXA1, CUL4A, RUNX1, APP, USP22, KLF5, FOXC2, CXCL1, PSMD1, ILK, EPHA2, EMP2, KRT5, MUC16, ZNF304, ITGB6, SDCBP, ACKR3, NES, MME, ERBB2, CCND1, CXCR4, PDGFA, ENO2, APEX1, TRPS1, RBX1, PSMC4, MCM5, RBBP7, STIM1, ALB, VEGFC, DDX5, IDO1, FOXA1, LTBP1, IL17RD, HPRT1, CXADR, LAMC2, CTNND1, IL11, DHFR, TIAM1, CCL18, ARF6, CCNB1, DDX3X, PDCD1, NNMT, HDAC9, NSD1, TEAD4, SPOCK1, PPP2R1A, RUNX2, GRN, HNF1A, IGF1, LEP, CDC23, SERPINF1, EGFR, AGR2, BMP6, NOX4, SMAD1, DDR1, HS3ST3B1, GATA6, FZD2, STAT1, BCL9L, CTNNA1, STK11, MAPK7, CDK3, FOXO3, TFF1, TBX3, FOXF1, MBD3, NCAM1, ERG, ETS2, FERMT1, ELAVL1, MSH6, SMAD7, AR, KIF23, CHUK, RIOK2, ANXA2, ARID1A, FN1, CDKN2B, CDKN1A, SYP, PRKN, CDC42, EZR, PIK3CD, ITCH, YWHAG, AKT1, NANOG, TNFSF11, EHMT2, CCNE1, MAPK3, ESRP1, CRIPTO, SIRT2, ANGPTL4, CEP131, PIK3R3, STMN1, TNF, MTOR, ALDOA, SMURF2, FABP4, PDPN, RASSF1, CFL1, CDC16, ITGA6, ITGA2, KMT5A, SMARCB1, S100A7, PDK1, MKI67, IL1A, SALL4, NODAL, CUL1, CDK7, PADI4, SMARCC1, ALX1, TGFB3, SKP2, HNRNPK, PSMD10, LATS2, SATB1, BUB1, ERBB3, MMP12, CUL2, CCL5, FZD5, BRCA1, SIK1, CLDN3, CLDN1, FGF7, DLG5, HNF4A, ADAM10, CRYAB, SP1, DNMT1, SMAD4, ANGPT2, TEAD1, PKM, KDM5A, CDKN2A, TET1, GSTP1, POMC, DDX17, PRDX1, PAX6, MMP9, PSMD3, SPRY4, TGFB2, USP7, LAMA3, TFAP4, MRE11, FGF1, FTL, KDM6A, ZEB1, XRCC5, VCL, CEACAM5, BMP4, ARRB1, KRT18, ALDH1A1, SIRT3, ITGB3, CEBPB, ATR, IL17A, STAT5A, PEBP1, DNM1L, AMFR, RBBP4, CTNNBIP1, IGFBP7, TRAF6, TK1, DPP4, PPARG, TGFBR2, CXCL10, PTTG1, CCL20, SHH, H4C16, BARD1, HSPA4, HOOK1, METTL3, TXN, CLDN4, U2AF1, FOXC1, CFTR, CHEK1, MSN, ACTL6A, PAK1, TWIST2, PARP1, CASP8, TWIST1, AGTR1, ELF3, LOXL2, POSTN, BTBD7, SREBF2, SACK1D, PRKCI, CCND3, LATS1, BIRC5, XRCC1, EPB41L3, CD36, KHDRBS1, CCN1, MST1R, SKIL, NLRP1, SMARCD3, TINCR, MYH9, NME1, APC, FZD7, ERBB4, SOX2, SST, CD82, PRSS8, MYBL2, NF2, TBXT, PXN, BMP7, P4HA2, TCF3, HMOX1, H2AC20, PKD1, RRM2, IL4, FOXA2, MDK, OGT, PTHLH, HPGD, ESR2, KDR, MTDH, RELA, MCM7, SENP1, FGFR3, LASP1, PRKDC, STC2, UBE2C, CCL2, PIK3CG, SOCS3, CALR, YY1, DNMT3A, MAPK8, CDC25A, TUBA1B, BLACAT1, TGFB1, BRAF, MYB, NOX1, CENPE, LGR4, FGFR4, FOXP3, PTPN1, MUC1, BDNF, C3, SERPINB3, KRT13, TP53, EPCAM, AICDA, ERCC2, ESPL1, CXCR2, TOP2A, DCN, NCOA3, KRT8, TNC, HSPA9, TET3, TCF21, BCL2L1, ACTA2, FOXD3, CLDN7, CTSL, EPHA3, IL15, AURKB, BACH1, GATA3, PAX2, EP300, PSMA3, HDAC1, SRF, NRP1, ENO1, C11orf65, SND1, NUAK1, PBK, DCLK1, PRKCD, SOX9, FAS, FAP, KDM5B, RPS27A
Column: 12672_2024_1293_MOESM1_ESM.csv--Gene_Symbol

Paper: PMC11413261
